Source: Rummagene, which extracts columns of genes from supplementary tables. Genes are given as human symbols even where the study used another organism, and not in the table's order.

Genes (2328): SYT2 NALF2 INS-IGF2 CA7 ABLIM1 IGDCC3 LMTK1 MTUS2 CD5L GRID1 B3GALT1 PIK3CD TSPEAR WFDC2 TGFBR3L GRIK4 POU3F2 SEMA5B FAM47E TRABD2B PTPRN2 MKX KCNQ3 CLEC2L MYH11 NLGN1 TMEM229A NADK2 C12orf42 PRKCA MATK TAC4 ASAP1 ADRA1B RGS17 SOST DUOXA2 CABP7 ANO9 PPP6R3 TOP2A SLC12A1 CATSPERZ SLC26A4 KCNK13 STIM1 GJB2 SLCO5A1 URAD TBC1D16 CPNE9 GALNT16 SHE MNX1 B4GALNT4 HCN4 MEIS2 DPP4 NMNAT3 ZNF18 DOC2A LDLRAD4 PTPRZ1 ESPN PEG10 CIITA MACROD1 HMX3 PPP1R14C INHBA GALR2 CRABP1 TMEM210 MINAR1 SRGAP1 TLL2 RTN4RL1 SLFN5 HIC1 IGSF11 NSG1 GLI4 IDUA PTGER2 ALKAL1 PAG1 CDC42BPB CDK4 ARHGEF7 UNC13A TMEM232 XKR4 CARMIL2 ATP8A1 EMX2 GJD4 SPON2 PRELID2 RASGEF1A DLK2 LINGO3 CADM4 LAD1 GRIA2 GRIN3A CTNNB1 CORIN NDRG4 ANKRD63 ITGB8 KCNK1 PPP1R17 SLC44A1 ERBB4 TRIM36 TRHDE NEUROD1 CYP26A1 FGR SOCS5 TBC1D19 NEIL1 ONECUT2 OLFM2 TRIB2 C2CD3 BUB3 VAX1 SP6 IL17D TMOD1 FGF3 AGO3 BCAS3 CTNND2 PHACTR1 CCKBR FIG4 NOL4L DUOXA1 LTBP1 SLC9A9 DNASE1L2 NREP OC90 GBA3 COXFA4L2 PTGER3 EPPIN-WFDC6 BABAM2 SYT15 ABCA13 CDH4 MLN SOX18 TRPC6 OTUD1 EFCAB11 GPM6B HMX2 TBX21 STAG1 MSX1 CFAP46 SLC25A48 UNC79 GDAP1L1 CTNNAL1 MAP3K7CL DRAXIN BLVRB INSM1 SPINT1 ZSWIM6 WDPCP YBEY SCN5A FNDC5 GRHL2 SHISA8 DST SPRR2F AP3S1 CBFA2T2 ACSS1 GNAQ SLC22A23 PGBD5 THOC1 UNC5B TPPP WTIP GATA3 NXPH2 ITGA2 SLFN11 TNR JAKMIP3 HTR5A AMDHD1 CREB5 FGFRL1 NEUROG3 KAT7 ARID5B ADAMTS14 PKDCC WNT7A SYT6 BLACAT1 DAB2 EFS SPRR2D MAST1 SPNS2 NPR1 OPRD1 MMP24 NFIX MARCHF8 HES5 TNXB LRRC4 CDK19 NKX2-2 MCTP1 HR MYB SUSD5 BSPRY PTPRO ESR1 SLC7A14 IFTAP TRIM2 CBFA2T3 LEF1 PLAC9 SCHIP1 LYPD1 ANO4 LRP1B PANK4 KCNQ2 GAB1 PRDM5 COL27A1 HAPLN2 C1QTNF2 GLP1R PTPRR HELT CIMIP2C TWIST1 KIFC2 INSYN2A ZFHX4 GPR101 C3orf70 ABLIM2 SEMA6C DUSP9 TIPE3 RGS6 SH2D3C FLT3 DHH ASTN2 VIPR2 PTPRN SYNDIG1L ADAP1 SLC1A3 PAX4 ST6GALNAC2 STAC3 AMER3 ELAPOR1 APBA1 FAM174B REEP3 NKAIN2 SEPTIN3 FXYD6-FXYD2 CACNA2D3 PITX2 QRFP CCK CCDC177 CCDC185 ADAMTS3 MPPED1 RSPO1 TPBGL PTP4A3 EFNB2 MAP3K9 SLC40A1 DBX2 CRTAC1 SLC6A11 NKX2-3 TPH2 SOX5 NCOA2 STUM SPOCK2 HS3ST3B1 PLA2G7 CRYBA2 ZNF12 SP9 NEUROG2 DLX1 SYT3 CFAP77 FAM110C SULT4A1 P3H2 LYL1 MAP4K5 TAL1 CLYBL ABHD12B GSX2 EYA4 GALNT14 SMAD6 TMEM170B PTPRJ SFRP5 LIFR MAN1C1 CACNA1B NPNT GJD2 PTPRU SLC1A2 C1orf87 PHOX2B LCE6A ZNF423 OXGR1 ANKFN1 SAV1 SH3GL2 LRTM2 NUAK1 TLE4 THRB CPLX2 CXCR4 ARAP2 NOTCH1 LCP2 TTC23L AOAH SPATA31F3 BMPR1B PTCHD1 PTGR3 MRAP2 RBFOX3 TBR1 RELN MARCHF9 WNT6 ADAMTS9 HSPA12B NEURL1 GPR158 CREG2 CKLF-CMTM1 PCSK6 RSF1 GARIN2 PCSK9 C21orf91 SORCS2 NLRP11 SQOR PAX7 MAP2K7 PSTPIP2 PIANP BMP3 ARMH4 SPATC1 CNIH3 IHH PAK1 OR1E1 TRPM3 TMEM163 RNF220 DGKI ME3 MAGI2 MARVELD3 FOXB1 RUNX1 TPM3 CITED1 MAML2 FOXL2 PAQR8 OTUD7B NFKBIE HEY2 PROKR2 HTRA3 COL4A2 CCDC39 PRDM13 CSMD2 DROSHA HMGA2 CASR RUNX2 BMP2 PGR MEX3D NWD2 PITPNC1 FGF19 CALB1 ANKRD34B KIAA1614 PNMT ALX3 PROX1 C9 NR3C1 CDYL2 SMYD3 PRDM12 MAP4K3 TJP1 NT5C2 GRIK5 USP43 COL21A1 LRRK2 CDK14 H3C11 MNAT1 CDHR1 DSCAML1 LHX3 RGCC EGFL6 LRRC18 SLITRK3 CCND2 KLK4 SLC47A1 TMEM108 SAMD12 LCE2A ELMO1 GASK1A PSD3 CHD6 CELSR1 KALRN NKX2-5 ARFGEF3 PTPN21 C17orf58 BRWD1 AP1M2 ARHGAP9 ATG10 PCDH8 SCIN MAFA C2CD4B VWCE TMEM181 PTCHD4 PER2 DMRTA2 FEZF2 SCRT1 NMUR1 ARHGEF4 EVX1 LHX5 NOL4 CHSY3 SOX3 LPAR3 DGKG RCAN2 ARL15 COL24A1 TRPV4 ADGRV1 AGXT2 TCHHL1 NUDT11 NKAIN3 RDH8 ARHGAP44 PAPLN SOWAHB CHST9 SEMA3E LMO7 FAM168A OXCT1 HAS2 KL EGR2 SDC2 OR6X1 PNPLA5 RHOJ SOX8 ZBTB16 FBXL16 OTX2 TMEM59L UBE2R2 NRP2 ATCAY TTLL5 PDGFA PLB1 OOSP1 ADAMTS10 SRD5A2 MAEL DUSP4 AVPR1A SOX2 MCF2 SPATA13 ASIC4 THBS4 DIRAS1 LMNTD2 TPSG1 L1CAM CR2 NHLH2 DISC1 ONECUT3 DOCK10 SIGLEC10 NPPB SGCZ FAM163A SGMS2 GALR3 PRKD1 SVEP1 LGI3 TAMALIN CCNP FAM162B CNTFR ZACN RASSF10 PROK2 DCAF5 LBX1 PCDH19 EGR4 PDGFRA ICOSLG DNER MAMDC2 SLC30A10 ZNF521 STEAP4 NSMAF ZNF467 SLIT3 CPLX1 CD8A RIPK4 ADAMTS12 ARHGAP5 GADL1 QTMAN SIGLEC15 PPFIA3 TNFRSF13C NR5A2 SYT14 SCAPER CD40 CLVS1 AKAP6 OR8D2 VEPH1 AP2B1 UNC13B RNF39 KCNK4 EBF4 TSHZ1 PIK3R5 PBX1 ADCY8 MLH3 COL28A1 LGI2 AXDND1 ARMH3 BACE2 RNF43 IGFBP2 NPW CXCL14 NKAIN4 MUC1 MRPS6 ARC HAP1 PRKAR2B INSYN1 RABGAP1L RBM20 RFX4 GALNT6 SYNE1 SP8 SCG3 TRIO IGFL1 THPO TEKT4 EXOC6B NOS1 FAM184B MT3 IL17REL NEUROD4 TC2N DOCK4 ANKS1A IQGAP2 KIAA0825 TRPC4AP OSTF1 APBB1IP FGF5 KCNN1 ASCC3 PPP1R1A ANK3 KLHL35 LGR4 AMPH ESRRB KCNMB4 RAB11FIP4 PGCKA1 FAM169A YJEFN3 SDK2 LBH VPS13B ESRRG IRX3 NR2F1 TMEFF2 SNTB1 C2CD4A FRAT1 C1QTNF8 ZNF469 CPNE4 PALM2AKAP2 CNTN2 RASSF5 TACR1 FOXL2NB DLG2 ASCL2 POU2F3 DISP3 EFNA5 CEACAM21 COL9A3 FOXF1 EGLN3 KCND3 FAM120B FAM20C CAMK2B MOS IRF4 SH3RF3 NFASC FER1L6 BHLHE23 KCNH1 CCDC183 GDNF DUSP8 CFAP74 FSTL3 LELP1 MAP6 BAALC GSG1L LHX4 PRDM16 SIM2 PDE3A DNMBP C7 CACNA1G TTN ADAMTSL3 WSCD2 ADGRE3 REEP1 TMEM130 CHST1 MECOM CPED1 UNCX MPP2 GNAO1 NKAIN1 FAM3B C19orf73 RIMOC1 TSHR MMP25 INSM2 SPTBN4 NT5C1A DOCK8 SOWAHA CPVL EFHD1 CDH22 CALY H4C13 PAX6 PARVA NXPH4 ATOH8 IGFL4 PIEZO2 KCNS2 RELL1 ONECUT1 SLC6A3 FGF20 PDE1C CBX8 NANOS3 HOXC11 CARNMT1 NPAS1 YIF1A NIN ABCA1 PRRX1 STXBP5L PAX2 ST3GAL1 DACT3 BMI1 MLPH HUNK HBA1 WNT16 GSC2 SLC38A1 PRR5-ARHGAP8 CXXC5 FOXE3 BEND6 HMX1 DCDC2 PIK3R1 IGF1R IL7 AFF3 ADAMTS19 RRAGD PXDN RGS7BP SYP CHGB DMRT3 FCRL4 GALNT9 STEAP1B IL1RAP DPYSL4 NEUROD2 GBX1 PAH DTX4 GXYLT2 LPP MYOM1 NRG2 DLX5 BSX HEY1 MBNL2 KIT BARX2 CTTNBP2 PTPRM NNT SLC43A1 FLT1 ADAMTS16 PRLR CAMTA1 DOC2B SCAF11 NMRK1 GSDMC AMACR ACSS2 EPHB3 TTC6 AGBL3 KCNC3 SAXO1 HRH3 FOXN4 PEAK1 NPTX2 VWA2 GADD45G CACNA1D DLL1 ZNF853 TNFSF8 APC2 SMPD3 DPF1 MBNL3 FOXQ1 APCDD1 NPAS2 CBX4 EBF2 KISS1R EXT1 CYP2E1 HECW2 SLC30A8 FLI1 ZFPM1 SLC16A12 SLC1A6 CD1D LHX9 KLF8 ACE DBH FAM181B CAMK4 CYP26B1 TMPRSS2 OPRL1 BMP7 ZFPM2 FST RICTOR NATD1 IGFBP3 RSPO3 ALX4 PAX3 RASAL3 PLXNC1 TNFRSF19 CDH18 MAPK8IP2 MEIS3 CEP112 PRKG1 RSRC1 OVOL2 KIF26B ZIC5 CHP2 TMEM121B KIAA1217 ISM1 KCNC1 DIXDC1 PCNX2 A1CF KCNB1 LMF1 SLC24A2 CEMIP PROKR1 LRRC32 FRMD4B KAT6B KCNJ2 RIC3 GPR153 TMEM74B MC5R LTK MS4A6A COL9A2 POLK FOXJ1 GMDS GMNC NRN1 ALOX5 CADM1 FXYD6 FOXF2 ELFN1 THBD SPOCK1 JPH1 SLC32A1 COLEC10 NKPD1 SLC9A3 ZBTB38 GOSR2 LINC02210-CRHR1 EDNRA SLC4A8 ISL1 HMCN2 NPHS2 FZD8 ELL2 DGKZ TAFA4 PDZD2 EPHX3 NEBL ADAMTS8 PTPRK NAT16 PRKG2 MKLN1 NBPF20 BCL11A SPRR2G ZNF831 RALGPS1 DUOX2 FCRL3 PYGO1 ADGRE1 SLIT2 PRR35 ACKR3 CLIC6 BCAR3 TTLL9 IQCJ-SCHIP1 CKLF CHRNB2 CHL1 SNX31 SLC8A3 KCNK3 ZCCHC18 ARPIN-AP3S2 EYA1 GRM1 COL14A1 FAM47E-STBD1 RNF180 DIRAS3 THADA TMEM178A MARCHF6 CAMK1D PLEKHD1 SGMS1 PKNOX2 KTN1 HLA-DQB1 UST NTRK1 ADAMTS7 TDRD10 PCDH1 GLDN TMEM121 GBX2 ARHGAP26 WNT10A CRIM1 TCAP CTNNA1 MED12L ELAPOR2 KIF1A ADGRA2 GAS2L1 TOX3 ARHGAP20 TMEM151B EML6 OR4D1 PTK7 PRKAB2 GPR4 ERCC6 GDA VPS13A LGR6 CAPN14 RAD51AP2 MCF2L ASXL2 SPTSSB RHBDL3 SRP68 STON2 DDAH1 TMEM179 LAMA3 CCDC61 GSPT2 HBA2 KCNB2 COLEC12 NEUROD6 LGR5 RASGRF1 TNPO1 GNAL DNM3 CADPS2 PKP4 NYAP1 HES2 YPEL4 EVA1A TRIM9 NPR3 SIPA1L1 RAB3C TMTC1 LMX1B SERTM1 SOHLH1 CNTNAP2 SHC3 PRSS56 RAI2 CPAMD8 DAAM1 RPL38 ATP13A4 ENTREP2 GLS2 SUGCT SEMA3F TMEM63C MYO18B CFAP95 NKX3-2 SPATC1L CELF5 HRK EMX1 JAM3 FBN2 CA4 KNDC1 DDX25 DTNA RFX6 FNDC3B MAL2 FOXN2 SPIDR BEAN1 SCARA3 MACF1 TCF20 PBX3 SOX21 EDIL3 DRGX BACH2 DLX3 RGL1 SLC60A1 ST7 JAM2 TSLP SLC25A26 PRRX2 GFRA1 EFCAB13 CCDC85A ANOS1 VGLL2 RYR1 ATL1 GRIK1 GAREM1 TMEM100 NBPF9 DEPDC1B ATP2B2 CLDN10 HSD11B2 CILK1 ESRP1 LMX1A FLRT2 WNT11 GREB1L OXR1 RORA COL5A3 PHACTR3 LNPEP EDN3 POU4F1 PCBP3 CRHBP DSP HPCA ACOXL PTCH2 SHH ARID3C PRTN3 C2orf72 RAG2 CHD7 IL7R COL11A2 BAMBI WT1 HPSE2 CARTPT MYO5B KCNF1 GRM5 DIO3 HTR7 SLC16A11 B3GNT7 FAM131B CACNG4 CEP290 SKOR1 FBN1 SLC34A2 MLXIPL SMOC1 VENTX MEF2C OLIG3 ARHGEF12 CYP19A1 GALNT3 SIDT1 CRADD FSCN2 RAI14 UGT3A2 CDC50B KCNQ1 CPA6 COL8A1 KLF7 WFDC1 NRIP1 CEACAM4 CEBPA B3GNT4 IKZF3 RANBP17 FEZF1 ADAMTS2 PEX5L FNDC10 TRPC3 LONP2 TMCO5A SYMPK LIPG COLGALT2 HRH2 RIPPLY3 NKD1 HOXD10 SLC15A1 KCNK6 MAPK11 HS6ST3 SKOR2 CTXN2 MET POU6F2 SERTAD4 ARSB TM9SF3 CCDC192 KIF26A GABBR2 SLC10A4 TRIM67 SCUBE1 TRPM2 NR3C2 MEGF11 PTPN14 GNG13 DOCK1 OLIG1 MAST4 PAMR1 TMEM200A CDH20 MAPK4 JPH3 CFAP70 IRAG2 CACNA2D1 SCUBE2 NDRG2 FBN3 PTPN3 MDGA2 LAMA2 TNFAIP8 KLRG2 DCDC1 NPSR1 SSBP3 ISLR2 CFAP54 FMOD CNNM1 ANKRD12 FOXP2 LMO1 NALCN PIP5K1B PPP2R5E ACAN PTK2 IRX4 FGF8 TRANK1 PVALB LRRC10B IGFBP5 SGPP2 GOLGA7B OVCH2 CHRM1 MYO16 TRPC7 CDON SKAP1 PLCXD3 ADRA1D CA8 SMARCD3 CCDC169-SOHLH2 ORC5 FAM149A ID4 WIF1 TRIM71 BEX5 PYGL CACNA2D2 GATA4 SLC25A21 SLC16A9 SLC27A6 MAP3K5 CYP24A1 ITGA8 KCNA3 MYOD1 CEACAM7 IRF8 LRMDA MCC BRSK2 WDR49 OAS2 ADCYAP1 EBF3 NKX6-2 GRP EXOC3L4 ABLIM3 FRMD4A CHAT MSRA CFAP73 EPHB6 BAIAP3 GPX7 PDE4B LACTBL1 KLF15 SCP2 OVOL1 C1QTNF12 FOXA3 CGNL1 MDN1 CHD5 CRHR2 TLX1 TMEM150C JAK1 HCN2 OTUD7A TM6SF1 HBM DNAH14 ABR FDXR FNDC1 HHLA1 METAP1D TBC1D1 SLC35F3 LRRC26 PAM SCNN1B NIBAN1 PDE4D GDF6 TSPAN33 SCARF2 PAPPA PVALEF ULBP2 KCNK16 ATE1 JAKMIP1 GAS1 ARRDC4 SYT9 ILDR2 RIPOR2 MAN2A1 SST ARK2C SERPINA11 OR1J2 NRXN3 CUX2 NGFR PCLO SHOC2 RASD2 FOXO6 COL15A1 SYPL2 ELOVL7 LHFPL3 IGF2 CPXM2 GLCE ADCY5 LRRC43 RNF128 ERG NR5A1 JAKMIP2 SLC35F1 RASGRF2 SAMD11 LHX6 KCNT1 S1PR1 N4BP2L1 MSRB3 KIF6 MAL PRDM1 SND1 SLC35F4 PKIB HTR4 ITIH5 EML1 VWA5B2 MAP2K6 GFY MARCKS HOXB7 TSHZ2 PPP1R42 UBE2QL1 ATP1A3 TBC1D4 CACNA1E FLT4 ST8SIA4 ADARB2 ZHX2 SLC16A7 NPTX1 CXXC4 CDH6 DAB1 HES3 KCTD1 SLC6A1 MYOF POP5 HHIP GP1BB DBX1 TSPOAP1 DYNC1I1 PGGT1B GUCY1A2 PHF21B XKR5 TESC CACNG7 SCUBE3 C5orf58 CYP4F22 SDK1 HLA-DPA1 HIPK2 ANKS1B C12orf56 DNAH5 COL25A1 MSI1 DGKK KCNK9 SCN4B TICAM2 CPZ LINGO1 FRMD3 RAB39A ZNF717 METTL24 LPO STMN2 ZNF704 NR2E1 ECE2 CLDN5 PARM1 COMMD3-BMI1 SEMA5A RUNX1T1 FSTL4 MAML3 EMILIN2 ENDOV ANGPT1 PPARGC1A ZAR1 SUSD1 GCGR EN2 INSRR LOXHD1 CAMSAP3 IGLON5 TMEM74 MYOCD SLC6A4 ALOX15 LMO2 ABHD16B GRB10 L3MBTL4 DTNBP1 PROC MED13L IQSEC2 GABRD ADGRE2 SYBU CYP26C1 SCTR ACHE FEV CHRDL2 GRTP1 RASGRP2 LOX WNT5A MMP16 UNC5A RBM47 CAMK2N2 ALX1 AUTS2 CCNA1 CDX2 PTPRB IL20RA CFDP1 ABCB1 ENSA PRRT4 NFATC1 SCARA5 VCAN HOXA11 DLGAP4 FBXL13 VSX1 EPOP NNMT PPP2R2B ZKSCAN7 NKD2 PPP1R12A AARD CACNG8 ACADL OSCAR ICE1 ACYP2 CNPY1 EFNA3 ALKAL2 TMEM233 QRFPR EBF1 KCNAB1 NMNAT2 KLHL14 RAPGEF4 PEDS1-UBE2V1 SLC35D3 PSD GSC NTNG2 ADGRA3 THSD4 PRKCB ADAM33 OR9Q1 FGF18 LRP2 RANBP9 GLB1L3 HOXB8 BNC2 MAP7 NEUROG1 NR6A1 RETREG1 JAZF1 RAB6D BMP6 NSD1 EZH2 IL17RD RBP4 PMP22 TLX3 TAF4B NHSL2 IGF2BP3 MB21D2 AAMDC PKP2 SSBP2 NOVA2 MS4A3 CASKIN1 ZNF703 SHISA3 BMP4 CDC42EP5 NTRK2 CYP27B1 CHRNA3 SMAD9 PYGM RIMS2 PCDHB1 OPA1 PYY NRXN2 UGT3A1 CARD6 POU4F3 TCHH FAM20A SMTNL2 SLC24A4 HDAC9 ARHGDIG SNAPC2 RTN4RL2 EFNB1 CFAP276 ZEB2 FRAS1 STK32A CCDC152 PPM1N KDELR1 CHRD SLC30A2 HTRA1 RTN2 OSBPL1A MADCAM1 AVP GGTA1 THSD7A SOX14 RET FBP1 KSR2 PAX9 ETS1 PRR15 SEZ6L CACNA1C ENTPD7 FN1 SUSD4 NOG PELI2 CCDC149 RASGEF1B CCDC148 RXFP3 PPM1H TMEM151A SEPTIN5 DNAJC22 SHANK1 SV2C CHRM4 B4GALNT2 B3GAT2 ZBTB44 PGM5 DRD2 KLHL29 RNF13 ARHGEF40 GRM4 KCNA7 CDK5R2 SPRN RPGRIP1 HECW1 CNNM2 FMO5 UTS2R NOTO GLI3 WNT1 UNC80 GRIP1 WNT2 LCE1B FBRSL1 NKX1-2 KIAA0232 FARS2 FKBP5 CACNA1H USH2A SLC8A1 GRM8 SPATA16 SH3RF2 GRIK3 ANO1 SPATA22 FOXB2 SEC31B FAM107B GAP43 GNAS ZNF804B CLIC5 SLIT1 BARX1 ZNF608 RPH3A CD109 FHOD3 FOXI3 DIPK1C DEFB126 AK5 MAD2L2 IGSF21 DPF3 FREM2 PDYN LHX8 CDK6 SLC7A2 CEP41 KCNQ4 DAPK1 GNA14 TP73 RCSD1 PLCH2 EXOC3L2 TAC1 TNIK EVL INA CDC20B ATP6V0A2 C2CD4C XRRA1 IGFBP7 CAMK2N1 RAP1GAP ARHGEF26 RTN1 CACNB4 LAMC1 KCNK17 SHISA7 SMAD1 GRIN2D LRRN4 COMP KIF19 SCGN SULF2 SYN2 SYT13 TMEM255A LRP3 EGFLAM RAMP2 NPHS1 OLIG2 RAX HMCN1 BMPER CADPS NEK7 SLC25A53 CACHD1 TLL1 NEFL METRNL ISL2 PRR5L SAMD3 SV2B RAMP1 TTC9 RASL10A DUSP10 MIXL1 TMED7-TICAM2 DUSP26 MROH2B RAPGEF5 RIC8B CFAP65 PRIMA1 PHYHIPL SCN10A ADGRA1 SYK BICC1 TBX1 CMPK2 SRRM3 OTP WNT3A FCHSD2 ANKAR RAD51B LMBRD2 PRKCE ADGRL1 KCNJ4 MEMO1 FOXC1 GNG12 FGFR3 CDH23 AARS2 NR0B1 ADGRL2 PPP1R13L SLAIN1 SRCIN1 CHRND GFI1 C3orf80 SBK1 OTOP3 MTUS1 PPM1J PLXND1 PLXNA4 EIF4E1B NPFFR2 KCNA2 GJA1 KANK4 DLG3 CDC42BPA TRIM31 BRINP1 MZF1 FSTL1 VRK2 DUOX1 FGF14 OTOP1 CADM3 PRR5 WNT10B PKIA ALK GNG2 TLR2 PRDM6 ESM1 RAB23 LIMS2 DENND2A DNAH11 ATP6V1C2 DNAH8 DLGAP3 HBQ1 HTR1F HNRNPUL2 EXOC7 TRH SYNPO2 HPGD AMN ZBTB7C CACNB2 NTSR1 PCSK5 GSX1 TMEM178B BNC1 POU3F1 FUT2 UCP1 ARHGEF28 ERBIN MUC17 RASL10B TMED3 LAMC2 AGAP2 LGALS13 SLC22A3 SPATA9 KCNIP1 FBXW8 IQSEC3 SNED1 EMILIN3 CELF4 GATA5 KCNJ6 ZDHHC22 VSNL1 ADCY9 AMH ASIC3 COL19A1 FGF9 C6 PDZD4 ATAD2 SHANK3 IKZF1 TNFRSF21 ISM2 ABO CNR1 RHEB DRC5 COCH CPEB1 NEO1 TTC9B GRIN2C NPTXR GRID2 BTNL9 FER EDARADD PKD2L1 FOXP1 RNLS OSBPL3 ARHGEF18 CHST8 SHROOM2 CPEB2 CRHR1 BTBD9 TMEM221 DSG2 WIPF3 SMIM10L2B CDKAL1 PREX1 LRRC7 ARG2 RNF182 NPAS3 PHF24 C1QL2 EGR3 SCN3B BICDL2 PROM1 HS3ST2 KCTD16 CWH43 ESX1 SHD CCDC83 C19orf25 NCAN LRRC4B ZNF462 HTR1B PLCL1 ST14 AMER2 KANK3 AHRR ST6GALNAC5 EFEMP1 COL6A3 EPHB1 CILP2 PGGHG DOK7 FGF12 CHGA USP25 HS3ST6 KLK10 KIF24 VGF CAPSL WFDC6 TLX2 SLC6A5 CHD1L ATF3 CFAP299 CACNA2D4 CRLF1 SLC22A31 CYB5R2 MBNL1 CHRNA4 IQCJ CLC WSCD1 OR1G1 GFOD1 TMEM117 PLAGL1 EFNB3 CNTN1 CAMKV INHBB ADAMTS6 ADGRB1 KCNMA1 FIBCD1 TRPC4 DPYSL5 WRAP73 PTH1R SLC7A10 NDNF INPP4B IGFBP1 SAMD4A DACT1 SCN1B SCNN1G COL2A1 FOXA2 MLLT6 KCNK12 PDE11A MARK1 TBX2 FRMD6 RUFY2 ADCYAP1R1 FIRRM DTX1 BHLHE41 LRRN2 CECR2 ARX TRPS1 PTH2 MAN1A1 TUBB2B SLC6A20 PRKCG MMP28 KCNJ5 EGLN1 HAND1 RGMA GREM2 PHF20L1 ECEL1 TENM3 NRCAM SOX7 RPS6KA2 SNAI2 RSPO4 CTXND1 HCK TTLL11 F13A1 TFCP2L1 SLC18A3 PDE4A RORB IL15 KIAA1328 ARB2A SNCAIP CLDN7 RBP7 HOXD13 SELP ANO2 SCGB3A1 HYDIN P2RX2 SPSB4 OGFR VSTM2A BCL11B TARS3 AXIN2 EPHA8 B4GALT6 NRG1 IMMP2L IL17A ATP8A2 ROBO3 NGEF HTR6 GRIK2 AVPR1B NELL2 DLGAP1 RCOR2 ARHGEF6 CMSS1 ESYT3 PCSK1 FOXI2 WDR86 MSX2 TMTC2 DPYSL3 DEGS2 FOXH1 ITGA9 PSD2 MIS18BP1 MCOLN2 SNAP91 SATB1 RTBDN FRMPD1 TSPAN9 CACNG2 LRP4 FAM78A PDIA2 ELP5 SHISAL2B SLC45A2 CLSTN2 RAB37 SLC8A2 PDE8B TSPAN19 WDFY4 GPC5 PLXNA2 AIF1L SHISAL2A BEGAIN LYPD6B HGF SPATA18 PAQR5 SLC26A5 TMEM196 PCBD2 RAP1GAP2 CRMP1 ANK1 ADAM12 MS4A15 OPLAH RNF144B PDE2A SLC5A3 SLC12A5 CDKN1C MYT1 ANKRD34C NAP1L2 AHCYL2 CACNA1A KCNK2 PDX1 GUCY1A1 FUT8 SEMA6A RPRML GHR CFAP43 LSP1 TCF4 HAPLN1 RARB SLC17A7 RYR3 PDE1B NPFFR1 GDF7 XPR1 NTN4 PTPN5 ADRA2C JSRP1 GRIN1 AMZ1 PRMT8 ZNF365 MDK IRX5 HOMER1 C1QTNF4 MRGPRE TENM2 DUSP15 SACK1F BCL9 SHC2 ANO6 LCE1A RRAD LIMS1 CRPPA PLK5 OR51B5 KCNK10 GATA6 ASCL4 BCL2 POLE2 SHISA9 CAV1 FIGLA MMP9 SORT1 LEKR1 NTN3 C1QL3 SRBD1 POMC EYA2 DNAH10 VAV3 RIMS1 SCRT2 KCND2 PPP4R4 ALMS1 OCA2 DCLK1 PEBP4 GRIN2B SIK3 SYT7 NDST3 HOXD11 TMEM45B WNT9B CLMP NAV3 RECK SPEF2 SPON1 KCNJ16 CELF2 PRRG4 NAALADL2 PRR18 HNF4G EPB41L4A PAX5 CYRIB LRRC56 SELENOV NAV2 RASSF2 STMN3 ACVR1C ERFE ADRA1A ANKRD60 DTNB DNAI7 RXRB SAMD14 PLCG2 GRIN3B GPHN FADS6 MITF ROR2 XKR6 KLHDC8A CABP1 SNCB PRKCH LIN28A KRT77 SLC16A8 RMDN2 SIGIRR ADRA2A FGFR2 WNT4 ATP2C2 IL13 NOS1AP MUC5AC MRGPRG NFATC2 SNX9 FAM13C LKAAEAR1 COL4A1 SLC30A3 BHLHE40 RFLNA LZTS3 MOB3B ANP32B TDRKH LAMB1 CHRNA7 FKTN MGAT4C IGF2BP1 PPP2R2C KCNH3 CYP4X1 PDE4DIP RIPK1 APP SPIRE1 TINCR CDH1 PRUNE2 BARHL1 MYCN MIB1 LPL NCALD XKR7 GJB6 ITGA11 SYNE2 ARNT2 IQUB DUSP2 DENND1A COL8A2 CALCR C11orf96 ZIC2 NOTUM CCDC178 ABCG1 GFRA2 GPR12 SSTR2 NIM1K ITSN1
Column: elife-51373-supp1.xlsx-MTF2_targets_shPHF19-List_of_2811_genes_marked_by_MTF2_ChIPseq_iafter_PHF19_KD_shPHF19

Genes (35): HMGA1 CDK4 SOX4 IGFBP3 DUSP6 CCND1 E2F1 MMP1 ANGPTL4 PLAUR CCNA2 VEGFC LOX VEGFA MTF2 CYP24A1 CXCR4 MLLT6 PLAU CCNB1 CDKN1A JARID2 RPLP0 MET DUSP5 CBX4 ATF3 EGLN3 EFNA3 GATA2 PHF1 HIF1A DUSP4 DUSP10 AATF
Column: elife-51373-supp3.xlsx-primers_shRNAs-Primers_for_RT-qPCR
Caption: See **Supplementary file 3**  Lists of primers for RT-qPCR and ChIP-qPCR, shRNA sequences and antibodies used in this study

Paper: PMC7064337 (part 3 of 3)
